Paper: PMC4269325
Gene lists read by software from the paper's tables and supplementary files (Rummagene). Names were converted to human gene symbols, whatever the organism studied; row order is not kept.

Column: nihms634665.nxml--Gene
Caption: TRIM37. The C18R mutation was introduced by overlap extension PCR using primers listed in **Extended Data Table 2**  List of primers used for quantitative real-time RT-PCR, ChIP and vector constructionACTBACTN1ADAM7ASS1BCL2L10BMI1CDT1CKBCUL1CUL3DDR1DNMT1EEF1A1EGR1EZH2GAPDHGRIN1HEYLIL24IL36AJPH3LAMP3LTBP3PARD6GPARP9PAWRPLCB3PPP1R1BPROP1P14ARFRASSF3RASSF9RNF2SEPN1SFNSFRP1TBKBP1TP53TRAF2TRIM37UNC5BVCLWNT10BYES1Actb (mouse)EEF1AFas (CP/TSS)Fas (1 kb)Fas (2 kb)Gapdh (mouse)GAL4-UASTRIM37-C18RH2A-KKRR (N terminus)H2A-KKRR (C terminus)Cloning TRIM37 into pGEX4T-1Cloning TRIM37 into pCMX-Ga14TRIM37ΔRINGTRIM37ΔBBOXTRIM37ΔCCTRIM37ΔMATHTRIM37ΔNLS
Genes (44): ACTB ACTN1 ADAM7 ASS1 BCL2L10 BMI1 CDKN2A CDT1 CKB CUL1 CUL3 DDR1 DNMT1 EEF1A1 EGR1 EZH2 GAPDH GRIN1 HEYL IL24 IL36A JPH3 LAMP3 LTBP3 PARD6G PARP9 PAWR PLCB3 PPP1R1B PROP1 RASSF3 RASSF9 RNF2 SELENON SFN SFRP1 TBKBP1 TP53 TRAF2 TRIM37 UNC5B VCL WNT10B YES1

Column: NIHMS634665-supplement-supp_table4.xls-H3K27me3_TRIM37_KD-Unnamed_2
Caption: histone H3 lysine 27 trimethylation (H3K27me3) (Fig. 3d, Extended Data Fig. 2a, c and **Supplementary Table 4**)
Genes (1744): A2M A2ML1 A4GALT AADACL3 AASS ABCA3 ABCA6 ABCA9 ABCC1 ABCG1 ABHD1 ABL1 ABRA ACADVL ACAN ACAT1 ACKR3 ACMSD ACOT1 ACOT9 ACOXL ACP2 ACSBG1 ACSL1 ACSL3 ACSL5 ACTL6B ACTN2 ADAM18 ADAMTS10 ADAMTS14 ADAMTS18 ADAMTS20 ADAMTSL3 ADARB2 ADCY2 ADCY5 ADCY7 ADCY9 ADCYAP1 ADGRA1 ADGRA2 ADGRD1 ADGRE2 ADGRE3 ADGRG1 ADIG ADISSP ADNP2 AFMID AGBL3 AGO2 AGO3 AGPAT2 AGRP AGXT AHCY AHRR AHSG AHSP AICDA AIPL1 AK1 AK2 AK9 AKAP4 AKAP7 AKNA ALDH1L2 ALDOA ALKBH7 AMBP AMFR AMIGO1 AMOTL1 AMTN ANAPC5 ANGPT4 ANGPTL2 ANGPTL4 ANKEF1 ANKLE1 ANKRD34B ANKRD40 ANKRD40CL ANKRD50 ANKRD60 ANLN ANO3 ANXA11 ANXA13 AP2M1 AP2S1 APBA3 APOA4 APOBR APP AQP9 ARFGEF2 ARHGAP29 ARHGAP39 ARHGAP4 ARHGEF11 ARHGEF15 ARHGEF40 ARID2 ARL13A ARL6 ARL6IP4 ARLN ARMC9 ARMH3 ARPP21 ARRB1 ARRDC1 ARRDC3 ARRDC4 ASAP2 ASB8 ASCC2 ASPDH ASPH ASPHD1 ASRGL1 ASTN2 ATF7IP ATMIN ATP2A2 ATP2B3 ATP5MJ ATP6AP2 ATP6V1C1 ATP6V1G3 ATP7B ATRAID ATRNL1 AVPR1A AVPR2 AWAT1 B3GAT1 B3GNT2 B3GNT6 B4GALNT1 B4GALT6 B9D2 BAALC BACE2 BANF2 BARX1 BATF2 BATF3 BBOF1 BBOX1 BBS2 BBX BCAS2 BCAS4 BCL2L10 BCL2L2 BDNF BEND3 BEND5 BFSP1 BFSP2 BICDL1 BID BIK BIN1 BIRC2 BLTP1 BLVRA BMF BMPR1B BRINP1 BRSK1 BSPH1 BSX BTBD16 BTN2A1 BTRC C10orf120 C10orf88 C12orf42 C12orf43 C14orf180 C16orf78 C17orf58 C19orf25 C1GALT1C1 C1QA C1QC C1S C1orf159 C1orf21 C20orf144 C21orf58 C3orf70 C5AR1 C5AR2 C6orf118 C6orf132 C8orf33 C8orf74 CA10 CA2 CA3 CAB39L CABP1 CABP2 CACNA1A CACNA1B CACNA1H CACNA2D1 CACNG4 CACNG7 CACTIN CADM1 CADPS CALB1 CALCOCO1 CALD1 CALML6 CALN1 CAMKK2 CAMLG CAMSAP2 CAPN2 CAPS CASP14 CASP4 CATSPER1 CATSPERD CBARP CBFA2T3 CBLN3 CBS CC2D1A CCDC102A CCDC112 CCDC149 CCDC167 CCDC170 CCDC175 CCDC198 CCDC62 CCDC69 CCDC70 CCDC86 CCDC89 CCDC9 CCDC91 CCKAR CCL1 CCL19 CCL22 CCL24 CCL7 CCL8 CCN6 CCR1 CCT4 CCZ1B CD177 CD180 CD200R1 CD226 CD248 CD300E CD300LF CD3E CD8A CDC42EP1 CDH2 CDH26 CDIP1 CDK18 CDK20 CDKL1 CDKL5 CDKN3 CDV3 CEACAM19 CEACAM4 CEL CELA2B CENPS CENPV CEP170 CEP170B CEP290 CEP72 CER1 CES4A CFAP126 CFAP263 CFAP58 CFAP65 CFAP77 CFAP92 CFB CHD4 CHST15 CHST4 CHST8 CIB3 CIB4 CIBAR1 CIDEC CIITA CISD2 CITED1 CKM CKMT2 CLC CLCC1 CLCN4 CLCNKA CLDN12 CLDN16 CLDN18 CLEC12A CLEC3B CLEC4C CLEC4F CLEC7A CLINT1 CLIP1 CLIP3 CLPP CLRN3 CLSTN2 CLSTN3 CLU CMPK1 CMSS1 CNDP1 CNFN CNGA2 CNGB3 CNN1 CNOT1 CNPY1 CNRIP1 CNTFR CNTN1 CNTNAP2 COA1 COBL COCH COL1A1 COL27A1 COL2A1 COL6A1 COL6A6 COL9A1 COLEC11 COMMD7 COMP COMT COQ6 CORT COX7A2L COX7B2 COXFA4L3 CPNE2 CPNE4 CPNE5 CPNE8 CPSF4 CREB5 CRISPLD2 CRNKL1 CRY2 CRYGB CRYGN CSF1 CSMD2 CSRNP1 CSRNP2 CST4 CST5 CST6 CTNNA1 CTNNBL1 CTPS1 CUL4A CUL7 CUX2 CWH43 CXCL13 CXCL14 CXCL6 CXCR3 CYP1A2 CYP27C1 CYP7A1 CYSTM1 CZIB DACT1 DAO DAPK1 DAZL DBX2 DCAF10 DCAF12 DCAF7 DCAKD DCLK1 DCLK3 DCP1B DCSTAMP DDC DDR2 DDX1 DDX39A DDX46 DDX51 DEFA3 DEFB119 DEFB125 DEFB131A DEK DENND10 DENND1A DENND2C DESI2 DGKI DGKZ DHDH DHPS DHRS2 DHRS7B DHRS7C DHTKD1 DHX30 DIAPH3 DIRAS1 DIS3L2 DKK3 DLGAP2 DMAP1 DMBX1 DMRTA1 DNAH10 DNAH17 DNAH9 DNAI7 DNAJC13 DNAJC15 DNAJC22 DNAJC5G DNAJC8 DNASE1 DNER DNM1 DOK7 DOLPP1 DORIP1 DPEP1 DPEP3 DPF1 DPH3 DPPA4 DPYSL3 DRC11 DRD3 DSCAML1 DTD1 DUSP22 DUSP9 DYNC2H1 DYRK1B DZIP1 EBF3 EDC3 EEF1E1 EEFSEC EGFR EHD2 EIF3B EIF3E EIF3F EIF4ENIF1 EIF4G1 ELAVL3 ELF4 ELK1 ELL ELMOD2 EMX1 EN1 ENGASE ENPP7 ENTPD3 ENTREP1 EOMES EP400 EPB41L2 EPB41L3 EPB41L5 EPDR1 EPG5 ERCC2 ERG ERO1B ESCO1 ETV1 EXD2 EXOSC2 EXT1 EXT2 FADS6 FAM107B FAM111B FAM135B FAM168A FAM184B FAM227A FAM24A FAM47B FANCB FANCM FASN FAT4 FBLN5 FBN3 FBP1 FBXL13 FBXO15 FBXO25 FBXO28 FBXO30 FBXO5 FBXW12 FCMR FCRLB FER1L6 FES FEZF1 FEZF2 FFAR1 FGA FGD2 FGD3 FGD4 FGF1 FGFBP1 FGFRL1 FGR FHIP2B FIMP1 FKBP15 FLNB FLRT2 FNDC9 FOXB1 FOXC2 FOXJ2 FOXK2 FOXO4 FOXQ1 FOXRED2 FREM2 FSAF1 FSTL4 FUBP3 FUS FUT6 FXN FXYD6 FYN FZD7 FZD9 GAA GABRA3 GADL1 GAL GAL3ST1 GAL3ST4 GALNT12 GALNT16 GALNT18 GALNT2 GALP GARIN4 GATA1 GBP6 GBX1 GCKR GCSAM GDF15 GDF7 GDNF GDPD2 GDPD5 GEMIN4 GFRA4 GHDC GINS2 GJB1 GJC1 GLA GLYR1 GNAT3 GNB4 GNG5 GNPAT GOLT1A GPC2 GPR143 GPR173 GPR174 GPR37L1 GPR68 GRAMD1B GRB10 GRID2 GRID2IP GRIK3 GRIK5 GRIN3B GRM1 GRM4 GRPEL2 GRTP1 GRWD1 GSDME GSTO2 GTF2IRD1 GUCA2A GUCD1 H2AC21 HAO1 HAS1 HAT1 HAUS6 HAUS8 HCRTR2 HDAC1 HDAC6 HDC HEY1 HEYL HHIP HHLA1 HHLA2 HIP1R HIPK4 HIVEP3 HLX HMG20A HMG20B HMGB2 HMGB3 HMGCL HMGCS2 HMGN5 HMOX1 HMX3 HNF1A HNRNPA1L2 HOXB4 HRC HRH2 HRK HSBP1 HSD17B6 HSPA12B HSPB1 HTR2A HTR3B HTR4 HUS1B HVCN1 HYKK ID1 IFI27 IFIT3 IFNA16 IFNA2 IFNA6 IFNA7 IFNGR1 IFNL1 IFT54 IGF1 IGF1R IGF2BP2 IGF2R IGFL3 IGFLR1 IGLON5 IL17RD IL17RE IL20 IL20RA IL5RA IL6 IMPA1 IMPG1 INHA INHBC INMT INPP5D INSL6 INSYN1 INTS13 IP6K3 IPO8 IQUB IRF3 IRGQ ISLR ITGA4 ITGA9 ITGAE ITGB5 ITGB7 ITIH5 ITPKA ITPR3 JAGN1 JAM2 JUP KANSL1 KASH5 KAT5 KAT6B KBTBD11 KBTBD3 KBTBD8 KCNC3 KCNG1 KCNH2 KCNH5 KCNIP4 KCNJ1 KCNJ15 KCNK1 KCNMA1 KCNN3 KCNN4 KCNS3 KCTD1 KCTD7 KDM4C KDM5A KDM6B KDM8 KEL KIF7 KIR2DL1 KIR2DS4 KIR3DL1 KITLG KLF11 KLF15 KLHDC1 KLHL2 KLHL20 KLHL24 KLHL33 KLHL38 KLK1 KLK14 KLK7 KLRG2 KPNA7 KRABD2 KRT20 KRT4 KRT72 KRT77 KRT79 KRT83 KRTAP19-8 KRTAP8-1 KRTAP9-3 KRTCAP2 L3MBTL4 LACRT LACTB2 LAMA1 LAMC1 LANCL3 LAPTM4A LASP1 LAT2 LBR LCE1E LCTL LDHAL6B LDLR LGALS12 LGALS7 LGALS9 LGMN LHFPL2 LHFPL3 LHX5 LHX8 LILRA1 LIME1 LIPM LIPN LMAN2L LMO4 LOC124900467 LORICRIN LPAR1 LPO LRAT LRFN1 LRG1 LRP2 LRPPRC LRRC14B LRRC25 LRRC55 LRRC8B LRRC9 LRRCC1 LRRTM3 LSM6 LTBP4 LUZP1 LYG2 LYRM7 LYSMD2 MAFA MAFF MAGEA1 MAGEA11 MAGEB6 MAMDC2 MAP2K5 MAP3K10 MAP3K21 MAP3K6 MAP3K7 MAP7D2 MAP7D3 MAPK15 MARVELD1 MATCAP2 MAU2 MAVS MAZ MBNL3 MC3R MCF2L2 MCRS1 MCTP2 MDM2 MED28 MED6 MEGF8 MEIOB MEN1 MEOX1 MEPCE METAP1 METRNL METTL21A METTL24 METTL25 MFAP5 MFGE8 MFSD2B MGST3 MIER2 MINAR1 MINDY4 MKI67 MKRN1 MLKL MLN MLXIPL MMD2 MMP10 MMP17 MMP2 MNT MOB1A MOB3C MOK MON1A MORN4 MPPED1 MPV17L MPZL1 MRAS MRC2 MRGBP MRGPRX2 MROH5 MRPS12 MRPS17 MRPS18A MRS2 MS4A10 MS4A12 MS4A2 MS4A7 MSH6 MT2A MTERF4 MTFMT MTHFD2L MTM1 MTMR9 MTUS1 MTUS2 MUC16 MVB12B MXRA5 MYBPH MYCN MYH10 MYL1 MYL10 MYL4 MYL6B MYL7 MYO1C MYOZ3 MYT1 NAA40 NACAD NAGLU NAT10 NAV2 NAXD NBEA NCAN NCAPG NCOA6 NCOR2 NDNF NDP NDRG3 NECAP2 NECTIN1 NEFM NEIL3 NEK3 NELL1 NEMP1 NENF NEU3 NEU4 NFATC2 NFKB2 NFKBID NFRKB NFX1 NHLH2 NIBAN1 NIBAN3 NIPA1 NIPSNAP3A NKAIN2 NKAIN4 NKX2-2 NLRC4 NLRC5 NLRP11 NLRP12 NME6 NMRAL1 NMRK1 NMRK2 NONO NOTCH3 NOTUM NOVA2 NPAS4 NPBWR2 NPHP4 NPHS1 NPPA NR1H4 NR2C1 NR5A1 NRAP NRCAM NRF1 NRN1 NTM NTNG1 NTPCR NUBP1 NUCKS1 NUDT17 NUMBL NUP93 NXPE1 OASL OBP2A OCEL1 OCIAD1 ODF2 OGDH OGDHL OGFOD2 OLFM1 OLFML3 OPCML OPN3 OPRM1 OR10AG1 OR10H2 OR10V1 OR1G1 OR1I1 OR1J1 OR2AG2 OR2C3 OR2T34 OR2V2 OR2W1 OR2Z1 OR4N2 OR4X1 OR4X2 OR51M1 OR52A5 OR52M1 OR5A1 OR5AC2 OR5H2 OR5M8 OR6K2 OR7A17 OR7C2 OR8I2 OR8K1 OR9Q2 ORAI3 OSBPL11 OSBPL2 OSBPL6 OSCAR OTOG P4HA2 PACC1 PAFAH1B2 PAGE4 PALLD PALM PALS2 PAM16 PANX1 PAPPA2 PAQR5 PAQR7 PARP6 PARVB PATE1 PAWR PAX2 PBDC1 PCDH8 PCDHGC4 PCID2 PCK1 PCSK1N PCSK2 PCSK4 PCSK7 PCYT1A PDCD1LG2 PDCL2 PDE10A PDE1B PDE2A PDGFRL PDHA1 PDK1 PDK2 PDLIM3 PDX1 PDZD4 PDZD7 PEAR1 PEDS1-UBE2V1 PEX10 PEX5L PEX6 PFDN4 PGCKA1 PGLYRP4 PGPEP1L PHF10 PHF19 PHF21B PHLDB3 PHOX2B PHYHD1 PIK3C3 PIK3CD PIK3R5 PIM2 PIN4 PIPOX PIRT PITPNA PITPNM3 PITX2 PIWIL1 PIWIL4 PKD2L1 PKM PKN1 PLA2G2E PLA2G4C PLA2G4D PLAC8 PLAT PLAU PLCZ1 PLD5 PLD6 PLEKHA7 PLEKHF1 PLEKHF2 PLEKHG4B PLEKHG5 PLVAP PLXDC2 PLXNA1 PLXNC1 PLXND1 PMEL PMM1 PMPCB PNOC PNPLA1 PNPLA3 PODXL2 POLDIP2 POLR1A POLR2D POLR2E PON2 POP7 POR POTEC POU2F1 POU6F1 PPARA PPARG PPL PPM1E PPM1K PPP1R17 PPP2R2B PPP2R2C PPP4R4 PPRC1 PRAME PRELID3A PRH1 PRKAA1 PRKG1 PRNP PROCR PROKR2 PROM2 PROP1 PROX2 PROZ PRR12 PRR13 PRR19 PRR29 PRRT3 PRRX2 PRSS12 PRSS54 PRSS56 PSD2 PSD3 PSMD7 PSMF1 PSMG3 PSTPIP2 PTBP1 PTF1A PTGES2 PTGS1 PTK2B PTPN18 PTPN9 PTPRA PTPRJ PTPRZ1 PVR PWP1 PYGM QTGAL R3HDM4 R3HDML RAB11A RAB1A RAB24 RAB27B RAB29 RAB32 RAB37 RAB3A RAB3IP RAB40A RAB9A RAD18 RAD21 RAD21L1 RAD52 RAF1 RAP1GAP RARS1 RARS2 RASGRF1 RASSF9 RAVER1 RBBP6 RBM19 RBM42 RBMS2 RBP7 RBPJ RC3H2 RCAN1 RCHY1 RD3 RD3L RDX REC114 REEP4 REG1A RELB REN RERGL RET RETN REX1BD REXO5 RFPL1 RFXANK RFXAP RGMA RGS10 RGS12 RGS3 RGS6 RGS9 RHOF RIMS1 RIMS4 RIOK3 RIPPLY3 RLBP1 RMC1 RMND5B RNF128 RNF150 RNF19B RNF223 RNF41 ROBO3 ROBO4 RORA ROS1 RP9 RPA2 RPAIN RPL24 RPL32 RPL3L RPP30 RPRML RPS11 RPS21 RPS6KA3 RPS6KC1 RPS6KL1 RPSA RPTN RRAGB RRP8 RSAD1 RSAD2 RSL1D1 RSPO1 RSRC1 RTKN RTN1 RUFY1 RUNDC3B RXFP2 RXFP3 RYR1 RYR3 S100A7 S100PBP SAA2 SACK1G SAGE1 SALL1 SALL2 SAP18 SARDH SATL1 SBSPON SCAND1 SCARA5 SCGB3A1 SCIN SCN1B SCN3B SCN4B SCNN1G SEC31A SEC61G SELENON SEM1 SEMA4G SEMA5B SEMG2 SERAC1 SERINC3 SERPINA12 SERPINA6 SERPINA9 SERPINB6 SERPINE1 SESN1 SESTD1 SETX SGCB SGCG SGPP2 SH2D4A SH3BP2 SH3KBP1 SHD SHISA6 SHISA7 SIGLEC7 SIGLEC8 SIPA1L3 SIRAL2 SIRPD SIRPG SIVA1 SKAP1 SLA2 SLAMF1 SLC12A4 SLC15A1 SLC16A11 SLC22A13 SLC23A2 SLC24A2 SLC24A4 SLC25A16 SLC25A18 SLC25A23 SLC25A51 SLC27A2 SLC28A1 SLC29A4 SLC2A1 SLC35D4 SLC37A3 SLC38A10 SLC38A4 SLC38A5 SLC39A12 SLC45A3 SLC49A3 SLC4A4 SLC52A1 SLC60A1 SLC6A16 SLC6A7 SLC6A8 SLC6A9 SLC7A10 SLC7A14 SLC8B1 SLC9A3 SLC9A4 SLC9B2 SLCO2A1 SLCO2B1 SLIT3 SLX4 SMAD1 SMAD6 SMARCA2 SMARCA4 SMARCD3 SMIM15 SMIM29 SMPDL3B SMR3A SMTNL2 SMU1 SMUG1 SNCG SNRPD2 SNU13 SNX12 SNX20 SNX22 SORBS1 SORCS2 SOX14 SOX5 SP6 SPACA3 SPANXD SPATA3 SPATA31F1 SPATA7 SPHK1 SPINK1 SPMIP7 SPR SPRR2A SPRR2G SPRYD3 SPTBN2 SQOR SRC SRPRB SRRM4 SSBP2 SSH1 SSTR1 SSTR2 SSX2IP ST8SIA2 ST8SIA3 STAB1 STAMBP STARD3NL STC2 STK38L STX1B STX2 STXBP5 SUB1 SUCLG1 SUCO SULT1C3 SUMO4 SUN1 SUPT3H SUV39H1 SUZ12 SV2B SWSAP1 SYDE1 SYF2 SYNDIG1L SYNGR1 SYPL2 SYT10 SYT5 TACC2 TAF12 TAF9B TAFA1 TAMM41 TARBP1 TAS2R4 TAS2R41 TAS2R42 TASOR TATDN2 TBC1D10A TBC1D25 TBC1D31 TBC1D32 TBL2 TBX15 TCEA1 TCEAL4 TCEAL7 TCERG1L TCF25 TDRD10 TDRKH TDRP TECPR1 TEDC2 TEKTL1 TENM3 TERT TEX11 TEX22 TFAP4 TFCP2L1 TFDP3 TFPI TFRC TGFB1 TGM6 TGOLN2 THAP1 THBD THEM6 THEMIS2 THPO TLDC2 TLE5 TLK1 TLK2 TLR1 TLX3 TMC5 TMCC1 TMCO5A TMEM100 TMEM132B TMEM132D TMEM145 TMEM161A TMEM169 TMEM177 TMEM182 TMEM184A TMEM200A TMEM220 TMEM255B TMEM270 TMEM41A TMEM69 TMOD2 TMOD3 TMSB4X TMTC1 TNFRSF10D TNFRSF14 TNFSF18 TNIP3 TNMD TNNT3 TNS4 TOB1 TOM1L1 TOR1B TOX3 TP53 TP53I11 TP53INP2 TPD52L1 TPD52L3 TPGS1 TPM2 TPSD1 TPST2 TRA2A TRAF1 TRAF5 TRAPPC8 TRAPPC9 TRIM21 TRIM22 TRIM28 TRIM33 TRIM47 TRIM58 TRIM71 TRIQK TROAP TRPC1 TRPC4AP TRPC5 TRPV2 TRPV4 TSC22D1 TSHZ2 TSKS TSPAN10 TSPAN9 TSPEAR TSPO TSPYL2 TSPYL6 TSR2 TSSC4 TTC19 TTYH3 TUB TUBA3C TUBA3E TWF1 TXLNG TXNDC11 TXNDC5 TXNDC8 TXNRD1 TYK2 UBE2I UBE2N UBE2U UBE2V2 UBE2Z UBTD2 UMPS UNC119B UNC13A UNC13D UPF3A UQCRC2 USF2 USH1G USHBP1 USP14 USP18 USP19 USP28 USP43 UST UTF1 UTRN UTS2R UXS1 VAMP2 VANGL1 VAX1 VCX VEZF1 VGLL3 VIPR2 VN1R2 VPS35L VPS37D VPS51 VPS54 VSTM1 VTCN1 WAC WAS WDFY1 WDHD1 WDR17 WDR43 WDR7 WDR91 WFDC1 WFDC10A WFDC12 WFIKKN1 WIPF1 WIZ WNT10A WNT5B WNT9A WSCD1 WWOX XAGE3 XPNPEP2 XPO7 XPOT XRN2 XYLT1 YLPM1 YPEL4 YWHAZ ZBTB14 ZBTB16 ZBTB35 ZBTB8A ZC3H12B ZC3H12D ZC3H4 ZC3H7A ZCCHC12 ZDHHC1 ZDHHC11 ZDHHC18 ZEB1 ZFAND4 ZFAT ZFHX3 ZFP1 ZFP30 ZKSCAN1 ZNF114 ZNF133 ZNF135 ZNF148 ZNF16 ZNF180 ZNF185 ZNF215 ZNF280D ZNF283 ZNF3 ZNF317 ZNF322 ZNF334 ZNF365 ZNF385A ZNF396 ZNF415 ZNF420 ZNF441 ZNF483 ZNF490 ZNF518B ZNF521 ZNF536 ZNF543 ZNF554 ZNF556 ZNF558 ZNF572 ZNF579 ZNF587 ZNF596 ZNF599 ZNF605 ZNF609 ZNF614 ZNF616 ZNF618 ZNF629 ZNF667 ZNF668 ZNF737 ZNF750 ZNF808 ZNF843 ZNF845 ZNF85 ZSCAN18 ZSCAN25 ZWILCH ZXDA
